Paper: PMC11441856
Gene lists read by software from the paper's tables and supplementary files (Rummagene). Names were converted to human gene symbols, whatever the organism studied; row order is not kept.

Column: medi-103-e39827.nxml-Table_2-Predictive_variable
Genes (5): CFAP410 CSF2RB IFIT1 TRIM22 VAMP7

Column: medi-103-e39827-s001.docx-0-Primer
Genes (6): CFAP410 CSF2RB IFIT1 PPM1H TRIM22 VAMP7
